Gene lists read by software from the paper's tables and supplementary files (Rummagene). Names were converted to human gene symbols, whatever the organism studied; row order is not kept.

Genes (211): ABCC1, ABTB2, ACACB, ACSL4, ACSM1, ACVR1B, ADAM19, ADGRE1, ADGRG5, ADORA3, AHR, AKR1C3, ALOX15, ALS2, ANGPTL1, ANXA1, ARHGAP10, ARHGEF6, ARL6IP6, ATP8B2, BACE2, BHLHE40, BRI3BP, C1orf162, C3AR1, CACNA1D, CACNG6, CAMK1, CAMK1D, CAMKK2, CASP3, CAT, CCDC170, CCDC86, CCL23, CCR3, CCR4, CD101, CD200R1, CD24, CD244, CD52, CD63, CD9, CDK15, CEBPE, CEP85, CLC, CLCNKB, CLDN2, CLINT1, COBLL1, CPT1A, CRIP1, CSF1, CYP4F12, CYSLTR2, DACH1, DAPK1, DEPDC5, DIXDC1, DOK2, DRAM2, DSC2, DZIP3, EBP, EEF2K, EPN2, ESYT1, FAM124B, FANK1, FBN1, FBP1, FCRL2, FCRLA, FGFR2, FLACC1, FMNL3, FRY, GALC, GAPT, GAS2L3, GATA3, GCNT1, GFI1B, GFOD1, GPI, GPR137B, GPR34, GRB10, GSTM4, GZMB, HEATR5A, HES1, HIF1A, HRH4, ID2, IDO1, IKZF2, IL17RB, IL2RA, IL33R, IL5RA, INPP1, INPP5A, INPP5B, ITGAM, ITGB1, JCHAIN, KIT, KLF6, KLHL6, KLRF1, LGALS12, LPCAT2, LRRCC1, MLKL, NCKAP1L, NDFIP2, NELL2, NENF, NUP58, NUP93, OLIG1, OLIG2, ORM2, P2RY14, P2RY2, P4HA1, PAPSS1, PARP4, PATJ, PDE4D, PDE8A, PDK4, PGD, PI16, PLAAT2, PLAAT5, PLD3, PLIN2, PMP22, PNPLA6, PPM1L, PRF1, PRPS1, PRSS33, PSMF1, PTGDR2, PTPN22, RAB44, RAB5A, RACGAP1, RGS1, RGS6, RNASE2, RPS6KA2, RTKN2, S100A10, S100A13, S100Z, SAMSN1, SCPEP1, SELPLG, SEMA5A, SEMA7A, SEPTIN11, SIGLEC10, SIGLEC8, SLC16A14, SLC24A3, SLC29A1, SLC35D1, SLC4A8, SLC7A8, SLFN13, SMAD5, SMARCA1, SMARCC2, SMPD3, SPNS3, SRGAP3, STK17A, SUSD1, SYCP2L, SYNE1, SYNE2, TAB2, TARBP1, TEC, TERB2, THBS4, THUMPD1, TLE1, TMEM268, TNFRSF9, TNIK, TRERF1, TRIB1, TTC38, TUBGCP4, UBXN2A, UGT2B28, VKORC1L1, VLDLR, VPS37A, VSTM1, WDR7, WEE1, ZMYND11, ZNF610
Column: DataSheet_1.docx-1-Gene_Symbol
Caption: association of gene expression with IgE (T-statistics) with and without cell count adjustment ( **Supplementary Figure 1**)  Click here for additional data file

Genes (12): AKR1C3, ANXA1, CCNJL, CCR4, CD200R1, FANK1, GATA3, IL2RA, IL5RA, PI16, SEMA5A, SORL1
Column: DataSheet_1.docx-2-Gene_Symbol
Caption: association of gene expression with IgE (T-statistics) with and without cell count adjustment ( **Supplementary Figure 1**)  Click here for additional data file

Genes (109): ABCB4, ACACB, ACSF2, ADAM8, ADGRE1, ADGRG5, ADORA3, ALDH6A1, ANKRD55, ANXA1, ARHGAP10, ARHGEF6, ASB2, ASRGL1, ATP6V0A2, ATP8B3, BACE2, BIK, BRI3BP, C3AR1, CACNG6, CAMK1, CAT, CCDC170, CCL23, CCR3, CD200R1, CD24, CD63, CD9, CEBPE, CHST13, CLC, COL9A2, CXXC5, CYP4F12, DAPK2, DSC2, E2F5, EEF2K, EPAS1, FAM124B, FBP1, FCRLA, FHL3, GADD45G, GAPT, GFI1B, GFOD1, GPR137B, HES4, HSD3B7, HYAL3, IDO1, IL17RB, IL5RA, INPP1, KBTBD11, KCTD15, KMO, KRT81, LGALS12, LRRC46, LTC4S, MEIS2, MS4A1, MTFR1L, MYB, OLFM2, OLIG1, OLIG2, OXER1, P2RY14, PAPSS1, PAQR7, PKP2, PLEKHA7, PLIN2, PNPLA6, PRSS33, PSTPIP2, PTGDR2, RAB40C, RHOBTB3, RNASE2, RNASE3, RNF14, SIGLEC10, SIGLEC8, SLC16A14, SLC24A3, SLC4A8, SMPD3, SPNS3, SRGAP3, SSH3, STXBP5, SUOX, SUSD1, TCL1A, TEX30, TFF3, THBS4, TNNT1, TRIB1, TRPC6, VLDLR, VSTM1, ZSCAN29
Column: DataSheet_1.docx-3-Gene_Symbol
Caption: association of gene expression with IgE (T-statistics) with and without cell count adjustment ( **Supplementary Figure 1**)  Click here for additional data file

Genes (17): ACACB, ADORA3, ANXA1, BACE2, C3AR1, CACNG6, CAMK1, CAT, CLC, EEF2K, FBP1, IDO1, IL5RA, INPP1, PTGDR2, SLC4A8, THBS4
Column: DataSheet_1.docx-4-Gene
Caption: association of gene expression with IgE (T-statistics) with and without cell count adjustment ( **Supplementary Figure 1**)  Click here for additional data file

Genes (5): ACKR1, BATF3, FCER1A, NEMP1, OR10J1
Column: DataSheet_1.docx-5-Nearest_Gene
Caption: association of gene expression with IgE (T-statistics) with and without cell count adjustment ( **Supplementary Figure 1**)  Click here for additional data file

Genes (70): ABCC1, ABTB2, ADGRG5, ADORA3, ATP8B2, BHLHE40, BRI3BP, CASP3, CCDC86, CCL23, CCR4, CD63, CD9, CLCNKB, CLINT1, COBLL1, CPT1A, CRIP1, FBP1, FCRL2, FCRLA, FMNL3, GATA3, GCNT1, GPI, GPR137B, GRB10, GZMB, ID2, IL17RB, IL2RA, IL5RA, INPP1, INPP5A, KIT, KLF6, KLHL6, NDFIP2, NUP58, NUP93, OLIG1, ORM2, P2RY14, P4HA1, PDE8A, PGD, PLAAT2, PLD3, PMP22, PPM1L, PRF1, SAMSN1, SEMA5A, SEMA7A, SLC35D1, SLC7A8, SMPD3, SRGAP3, STK17A, SYNE1, TEC, THUMPD1, TNFRSF9, TNIK, TUBGCP4, VKORC1L1, VLDLR, VSTM1, ZMYND11, ZNF610
Column: DataSheet_1.docx-6-Gene_Symbol
Caption: association of gene expression with IgE (T-statistics) with and without cell count adjustment ( **Supplementary Figure 1**)  Click here for additional data file

Paper: PMC9922991
